Paper: PMC9163161
Source: Rummagene, which extracts columns of genes from supplementary tables. Genes are given as human symbols even where the study used another organism, and not in the table's order.

Column: 41467_2022_30765_MOESM5_ESM.xlsx-Sheet1-Unnamed_18
Caption: We tested the top 116 signals at the 108 risk loci in the independent **2**  Supplementary Data 2
Genes (35): GATA2, COL27A1, RSPO3, CASZ1, TBC1D19, INSIG2, LPP, HFE, KCNJ2, SORBS2, DOCK8, CPNE2, FAM13A, KLF2, TNC, LBH, NFATC2, VEGFA, FGD5, EFEMP1, TSPAN2, GNAS, AFF1, FBLN7, SMG6, EBF1, PROX1, KLF5, USP53, CPNE3, SOX18, IGFBP7, CERS5, PPP3R1, CDKL1

Column: 41467_2022_30765_MOESM10_ESM.xlsx-Sheet1-Unnamed_4
Caption: FUMA SNP2GENE highlighted 204 genes based on genomic position at 38 loci (Supplementary Data **7**)  Supplementary Data 7
Genes (188): CYBA, EFEMP1, DIP2B, C1D, H1-1, H1-6, CERS5, H3C1, H4C1, TSPAN2, PIEZO1, OR2J2, CTU2, MAS1L, H2BC15, CDT1, CNRIP1, H4C9, KCNJ16, ZSCAN31, OR2J3, OR12D3, LBH, OR2J1, CASZ1, ZNF322, NFATC2, OR2B6, SORBS2, GPX5, SAMD10, FAM32A, LPP, OR2H2, H1-3, CDKL1, ZNF391, OR12D2, CPNE3, H3C10, BTN2A1, SOX18, ZKSCAN4, H1-5, OR2W1, OR2B2, H2BC13, KCNJ2, TCEA2, RNF166, TRIM27, EBF1, H2AC4, TRIM38, GPD1, GALNS, DNAH10, H2AC7, NOA1, H4C5, H4C6, H2BC14, HMGN4, PNO1, PGBD1, H3C8, FAM13A, SLC17A4, SLC17A3, CCDC92, PPP3R1, H2AC16, CBFA2T3, FAM186A, SLC22A31, IL17C, H3C2, USP53, ZNF165, ZKSCAN8, H4C11, ZKSCAN3, IGFBP7, POLR2B, SCGN, H2AC14, FAM194C, ZSCAN16, H3C4, CARMIL1, H1-4, RSPO3, UBD, GABBR1, BTN2A2, PABPN1L, SLC12A2, ZC3H18, H2AC15, H3C11, TRAPPC2L, ZNF184, LARP4, OPRL1, AP1M1, DNAAF10, H3C6, H2BC12, SLC17A1, H4C2, H2AC8, BTN3A3, ASIC1, GPX6, FBLN7, MVD, KLF5, ZNF512B, HFE, OR10C1, CTXN3, BTN3A1, H4C4, ZSCAN9, FGD5, CPNE2, LKAAEAR1, BTN1A1, VEGFA, H1-2, GATA2, SNAI3, ZSCAN23, REST, H2BC11, H3C12, H3C7, H3C3, KLF2, H4C13, APRT, AFF1, ZNF311, POM121L2, DOCK8, GNAS, H2AC12, RGS19, SYCP1, FBN2, PRSS16, ZSCAN12, OR14J1, H2AC13, PROX1, PRPF6, H2AC6, LIMA1, RPN1, SLC17A2, NKAPL, OR11A1, H2BC3, CNGB3, H2BC5, H2AC11, ABT1, SMG6, H4C7, COX14, TBC1D19, SCAND3, H2BC9, H4C3, ATF1, OR2B3, H4C12, H2BC17, L2HGDH, SMARCD1, OR5V1, COL27A1, CDH15, ZFPM1, BTN3A2, OR2H1, H2AC17, TMEM87B

Column: 41467_2022_30765_MOESM10_ESM.xlsx-Sheet1-Unnamed_5
Caption: FUMA SNP2GENE highlighted 204 genes based on genomic position at 38 loci (Supplementary Data **7**)  Supplementary Data 7
Genes (79): PIEZO1, PRSS16, INSIG2, FBN2, CHCHD5, SRR, H2BC12, TMT1A, GNAS, SLC12A2, CYBA, SNAI3, FBLN7, RPN1, TSHB, ZNF322, ZKSCAN8, RNF166, AFF1, HFE, RGS19, REST, KLF5, CDK10, ATF1, SCAND3, MCM2, ZNF165, DNAH10, OPRL1, DNAAF10, PPP3R1, PNO1, RMDN1, BCAS2, RSPO3, TNC, CERS5, CPNE2, FOXD4, TCEA2, CHMP1A, TRIM38, ZKSCAN3, SGSM2, PLXND1, CCDC92, POLR2B, LBH, MAPK10, ZNG1A, CNRIP1, ZNF311, BTN3A3, ZSCAN23, PRPF6, ZSCAN9, ACSF3, DBNDD1, ABT1, ZNF391, ZSCAN12, AP1M1, OR2H2, BTN3A2, POLR1B, TRIM27, BTN2A2, CTU2, COX14, BTN3A1, LIMA1, ZC3H8, CPNE3, H2BC11, FAM13A, CENPW, TMEM87B, HMGN4

Column: 41467_2022_30765_MOESM10_ESM.xlsx-Sheet1-Unnamed_6
Caption: FUMA SNP2GENE highlighted 204 genes based on genomic position at 38 loci (Supplementary Data **7**)  Supplementary Data 7
Genes (104): EBF1, FGD5, ZNF165, H2AC6, FAM32A, LIMA1, SLC17A3, H2AC14, RAB7A, RFLNA, H2BC5, ZNF664, RNF166, RPN1, FAM13A, H3C11, H2AC16, POM121L2, AFF1, ANKRD11, RSPO3, PPP3R1, H3C12, SCGN, PABPN1L, KCNJ2, SLC17A2, ABT1, ZSCAN16, NOA1, ZNF322, SMG6, SLC17A4, PROX1, H2BC15, CARMIL1, HFE, PIEZO1, SCAND3, DIP2B, TMEM87B, CBFA2T3, HMGN4, SMARCD1, ZSCAN12, ASIC1, COX14, OR2B2, CTXN3, FBLN7, H1-1, FAM186A, KLF2, ZSCAN9, OR5V1, ZKSCAN8, NFATC2, PNO1, COL27A1, SLC12A2, KLF5, GATA2, CERS5, TRIM27, CNRIP1, PGBD1, CCDC92, DOCK8, OR2J2, AP1M1, BTN1A1, GPX6, OR12D3, TCEA2, GPD1, H4C1, ZSCAN31, ATF1, BTN3A3, DNAAF10, SNAI3, ZKSCAN3, CYBA, H2BC13, H3C3, CTU2, BTN2A1, REST, MVD, H4C13, TSPAN2, SLC22A31, BTN3A2, H4C3, LBH, ZKSCAN4, BTN2A2, TBC1D19, APRT, MYOZ2, H1-5, TRIM38, CASZ1, SRR

Column: 41467_2022_30765_MOESM8_ESM.xlsx-Sheet1-Unnamed_11
Caption: our susceptibility loci, we used FUMA (Functional Mapping and Annotation of GWAS)20. FUMA identified **5**  Supplementary Data 5
Genes (45): GPD1, PIEZO1, H1-5, NFATC2, ZNF322, REST, OR2B2, BTN3A2, CBFA2T3, H3C12, H2AC16, SLC17A2, RPN1, TBC1D19, TRIM27, AP1M1, ASIC1, H2BC13, ZSCAN12, H1-6, SLC17A4, TRIM38, ATF1, KCNJ2, ZSCAN31, BTN1A1, FAM186A, CTU2, H3C3, EBF1, MVD, KLF2, H1-1, DIP2B, SCAND3, BTN2A1, ZKSCAN8, OR2J2, TSPAN2, CNRIP1, PGBD1, H4C3, BTN3A1, L2HGDH, PABPN1L
